Paper: PMC12778171
Gene lists read by software from the paper's tables and supplementary files (Rummagene). Names were converted to human gene symbols, whatever the organism studied; row order is not kept.

Column: medi-105-e46636-s001.docx-0-Primer_Name
Genes (6): AURKA, CCNB1, CDK1, CHEK1, GAPDH, TOP2A
